Gene lists read by software from the paper's tables and supplementary files (Rummagene). Names were converted to human gene symbols, whatever the organism studied; row order is not kept.

Genes (14): ACTB AP2M1 AREG CACNB4 CACNG7 CLEC5A CLTC EGFR GAPDH IL1A JMJD7-PLA2G4B NANOG POU5F1 SOX2
Column: 41389_2026_662_MOESM1_ESM.docx-0-Gene

Paper: PMC13814916
